Gene lists read by software from the paper's tables and supplementary files (Rummagene). Names were converted to human gene symbols, whatever the organism studied; row order is not kept.

Genes (89): ABL1 ACTB AIFM1 AKT1 APAF1 B2M BAD BAG1 BAG3 BAK1 BAX BCL10 BCL2 BCL2A1 BCL2L1 BCL2L10 BCL2L11 BCL2L2 BFAR BID BIK BIRC2 BIRC3 BIRC5 BIRC6 BNIP2 BNIP3 BNIP3L BRAF CASP1 CASP10 CASP14 CASP2 CASP3 CASP4 CASP5 CASP6 CASP7 CASP8 CASP9 CD27 CD40 CD40LG CD70 CFLAR CIDEA CIDEB CRADD CYCS DAPK1 DFFA DIABLO FADD FAS FASLG GADD45A GAPDH HPRT1 HRK IGF1R IL10 LTA LTBR MCL1 NAIP NFKB1 NOD1 NOL3 PYCARD RIPK2 RPLP0 TNF TNFRSF10A TNFRSF10B TNFRSF11B TNFRSF1A TNFRSF1B TNFRSF21 TNFRSF25 TNFRSF9 TNFSF10 TNFSF8 TP53 TP53BP2 TP73 TRADD TRAF2 TRAF3 XIAP
Column: elife-67750-fig2-data1.xlsx-Gene_Table-Unnamed_3; elife-67750-fig2-data1.xlsx-Average_Ct-Symbol; elife-67750-fig2-data1.xlsx-Average_Delta_Ct-Symbol; elife-67750-fig2-data1.xlsx-2_-Avg_Delta_Ct-Symbol; elife-67750-fig2-data1.xlsx-Fold_Change-Symbol; and 9 more
Caption: Apoptosis microarray data in HCT116 cells with fold regulation calculations generated using the GeneGlobe Data Analysis Center (panel A)

Paper: PMC8331188
